Paper: PMC4635630
Source: Rummagene, which extracts columns of genes from supplementary tables. Genes are given as human symbols even where the study used another organism, and not in the table's order.

Column: medscimonit-21-3334.nxml--Gene
Caption: analysis on the missed and added frequency of these genes in disrupted disease modules (**Table 3**)  The frequency of genes appeared in the intersection of the missed and added genesNME6ADCY6ADCY1POLR2DITGA6ITGA10ITGA4ITGB4LAMA1ITGB7GUCY1A3NME1ENTPD2
Genes (13): ADCY10 ADCY2 ADCY8 ADCY9 CTPS1 CTPS2 GUCY1A2 GUCY1B1 NME5 NME7 NPR1 NPR2 POLR2C

Column: medscimonit-21-3334.nxml--Gene_1
Genes (13): ADCY1 ADCY6 ENTPD2 GUCY1A1 ITGA10 ITGA4 ITGA6 ITGB4 ITGB7 LAMA1 NME1 NME6 POLR2D
